Paper: PMC12781285
Gene lists read by software from the paper's tables and supplementary files (Rummagene). Names were converted to human gene symbols, whatever the organism studied; row order is not kept.

Column: 40001_2025_Article_3568.nxml-Table_1-Genes
Genes (8): MRC1, GAPDH, CCL2, PEAK1, IL10, ARG1, TGFB1, CD163
